Paper: PMC5704209
Source: Rummagene, which extracts columns of genes from supplementary tables. Genes are given as human symbols even where the study used another organism, and not in the table's order.

Column: genes-08-00296-s001.xlsx-Sheet1-Table_S1_Cancer_driver_genes_used_in_this_study
Caption: Click here for additional data file
Genes (124): ABL1, ACVR1B, AKT1, ALK, AMER1, APC, AR, ARID1A, ARID1B, ARID2, ASXL1, ATM, ATRX, AXIN1, B2M, BAP1, BCL2, BCOR, BRAF, BRCA1, BRCA2, CARD11, CASP8, CBL, CDC73, CDH1, CDKN2A, CEBPA, CIC, CREBBP, CRLF2, CSF1R, CTNNB1, CYLD, DAXX, DNMT1, DNMT3A, EGFR, EP300, ERBB2, EZH2, FBXW7, FGFR2, FGFR3, FLT3, FOXL2, FUBP1, GATA1, GATA2, GATA3, GNA11, GNAQ, GNAS, H3-3A, H3C2, HNF1A, HRAS, IDH1, IDH2, JAK1, JAK2, JAK3, KDM5C, KDM6A, KIT, KLF4, KMT2C, KRAS, MAP2K1, MAP3K1, MED12, MEN1, MET, MLH1, MPL, MSH2, MSH6, MYD88, NCOR1, NF1, NF2, NFE2L2, NOTCH1, NOTCH2, NPM1, NRAS, PAX5, PBRM1, PDGFRA, PHF6, PIK3CA, PIK3R1, PPP2R1A, PRDM1, PTCH1, PTEN, PTPN11, RB1, RET, RNF43, RUNX1, SETBP1, SETD2, SF3B1, SMAD2, SMAD4, SMARCA4, SMARCB1, SMO, SOCS1, SOX9, SPOP, SRSF2, STAG2, STK11, TET2, TNFAIP3, TP53, TRAF7, TSC1, TSHR, U2AF1, VHL, WT1
